Paper: PMC11563688 (part 7 of 11)
Gene lists read by software from the paper's tables and supplementary files (Rummagene). Names were converted to human gene symbols, whatever the organism studied; row order is not kept.

Column: jci-134-173448-s014.xlsx-IC10-gene
Genes (2103): AATF ABCC1 ABCC3 ABCC5 ABCD1 ABCE1 ABCG1 ABHD12 ABHD5 ABL2 ABRACL ACADL ACER3 ACLY ACOT1 ACOT7 ACOX3 ACP5 ACTA2 ACTB ACTR2 ACVR2A ADAM10 ADAM17 ADAM19 ADAP1 ADD1 ADGRL3 ADNP ADPGK ADRB1 ADRB2 ADRM1 ADSS1 ADSS2 AEBP2 AFDN AFG1L AFG2A AGGF1 AGO2 AGO4 AGPAT3 AGPAT4 AHCTF1 AHNAK2 AHSA1 AIMP1 AK2 AKAP13 AKAP9 AKR1A1 ALCAM ALDH2 ALG11 ALKBH1 ALKBH2 ALKBH3 ALKBH5 AMD1 AMMECR1 AMN1 ANAPC11 ANAPC13 ANGEL2 ANKHD1 ANKLE2 ANKRA2 ANKRD10 ANKRD11 ANKRD12 ANKRD27 ANKS1A ANKZF1 ANLN ANO6 ANP32B ANXA1 ANXA3 AP1M1 AP2A2 AP2S1 AP3D1 AP3M1 AP3S1 APBB1IP APC APH1A API5 APLP2 APRT ARAP1 ARF1 ARF3 ARF6 ARFRP1 ARHGAP10 ARHGAP11A ARHGAP17 ARHGAP18 ARHGAP25 ARHGAP27 ARHGAP6 ARHGDIA ARHGDIB ARHGEF2 ARHGEF6 ARID1B ARID3B ARID4A ARL5B ARL6IP1 ARL6IP5 ARL6IP6 ARMCX3 ARPC1B ARPC2 ARPC4 ARPC5 ARPC5L ARRB1 ARRDC4 ARSA ASAH1 ASAP1 ASCC1 ASF1A ASH1L ASL ASPH ASS1 ATF1 ATF3 ATF6 ATF7 ATOX1 ATP13A2 ATP13A3 ATP2B1 ATP2B4 ATP5F1C ATP5F1D ATP5F1E ATP5MC1 ATP5MC2 ATP5MC3 ATP5MF ATP5MG ATP5MK ATP5PD ATP5PF ATP5PO ATP6AP1 ATP6V0A1 ATP6V0E1 ATP6V1A ATP6V1F ATP6V1G1 ATRN ATXN2L AURKAIP1 AVPI1 B4GALT1 B9D2 BABAM1 BAG1 BAG3 BANF1 BAZ1A BAZ2B BBC3 BCKDHA BCL10 BCL7A BDP1 BECN1 BFAR BGN BICD2 BLMH BLNK BLOC1S4 BMS1 BOD1L1 BOLA3 BORCS6 BORCS8 BPTF BRD1 BRD3 BRI3 BRWD1 BST2 BTBD10 BTBD7 BTG2 BUD23 BZW2 C1QBP C3AR1 C5AR1 C5AR2 CAB39L CACNA2D1 CAMK1 CAMKK2 CAND1 CAPG CAPN7 CAPNS1 CAPZA1 CAPZB CARD19 CARF CARNMT1 CASC3 CASP12 CAT CBFB CBL CBR1 CBX1 CBX3 CBX4 CBX5 CCDC107 CCDC12 CCDC127 CCDC174 CCDC186 CCDC47 CCDC82 CCDC86 CCL25 CCL3 CCN2 CCND1 CCND2 CCNG2 CCNH CCNL1 CCR1 CCR2 CCR5 CCRL2 CCT3 CCT4 CD14 CD207 CD244 CD2AP CD2BP2 CD300A CD300LD CD4 CD52 CD68 CD72 CD81 CD83 CD86 CD9 CD93 CDC37 CDC40 CDK12 CDK14 CDK17 CDK2AP2 CDK5RAP2 CDK6 CDK7 CDKN1A CDKN1B CDKN2AIP CDR2 CEBPG CEBPZOS CELF1 CELF2 CEP170 CEP295 CEP350 CEP68 CERK CERS5 CERT1 CETN2 CFH CFL1 CFP CGAS CGGBP1 CHCHD1 CHCHD2 CHD1L CHD2 CHD3 CHD4 CHD7 CHD8 CHEK2 CHFR CHMP2A CHMP2B CHMP4B CHMP5 CHORDC1 CHPF CHURC1 CIB1 CIC CIITA CIRBP CISD1 CKAP4 CKAP5 CLCF1 CLCN4 CLCN7 CLDND1 CLEC12A CLEC4D CLEC5A CLEC6A CLK1 CLK3 CLN6 CLTA CLTB CMAS CMC2 CMPK1 CMTM3 CMTM4 CMTM6 CNBP CNIH1 CNIH4 CNOT11 CNOT2 CNP CNPPD1 CNPY3 COA6 COASY COG1 COG2 COL14A1 COL1A1 COL1A2 COL3A1 COL4A1 COL4A2 COL4A5 COL6A2 COLGALT1 COMMD3 COMT COPA COPB2 COPE COPS5 COPS7A COPS9 COPZ1 CORO1A CORO2A COX20 COX4I1 COX5A COX6B1 COX6C COX7A2 COX7A2L COX7B COX8A CPD CPED1 CPQ CR1L CRAMP1 CREB5 CREBRF CRIP1 CRIPT CRLF3 CRLS1 CRYZL1 CSF2RA CSF2RB CSNK1G1 CSNK1G3 CSPG4 CSTB CSTF2 CTC1 CTNNBL1 CTSB CTSC CTSD CTSF CTSH CTSL CTSO CTTNBP2NL CUL3 CUX1 CWC27 CXCL2 CXCR4 CXXC1 CYB5R3 CYB5R4 CYBB CYC1 CYFIP1 CYP27A1 CYRIA CYSLTR1 CYTH1 CYTH2 CYTH3 CYTH4 DAB2 DAGLB DAPK3 DBF4 DBI DCN DCSTAMP DCTN1 DCTN3 DCTN5 DDI2 DDOST DDT DDX21 DDX5 DDX54 DEAF1 DENND5A DENR DGUOK DHRS7 DHRS7B DHX15 DHX38 DHX58 DIAPH2 DICER1 DIDO1 DLAT DLGAP4 DMD DNA2 DNAJA1 DNAJA2 DNAJB1 DNAJB11 DNAJB14 DNAJB4 DNAJB6 DNAJC25 DNAJC8 DNASE2 DNM1L DNM2 DNMT3A DOCK8 DOK1 DOK2 DOP1A DOT1L DPYSL2 DRAM2 DST DTNBP1 DUS3L DUSP10 DUSP16 DUSP5 DXO DYM DYNC1LI2 DYNLL1 DYNLRB1 DYNLT3 DYRK1A EAPP EBP EBPL ECI1 ECM1 ECM2 EDEM1 EDF1 EEA1 EEF1A1 EFCAB14 EFR3A EGR1 EHBP1L1 EHMT1 EID1 EIF2A EIF2D EIF2S2 EIF3B EIF3I EIF3K EIF3L EIF4A1 EIF4A2 EIF4B EIF4E2 EIF5A EIF5B EIF6 ELAVL1 ELF1 ELF4 ELMO1 ELOB ELP1 EMB EMC10 EMC6 EMD EML4 EMP1 EMSY ENDOD1 ENO1 ENY2 EP300 EP400 EPS15 EPS15L1 EPS8 EPSTI1 ERCC5 ERH ERICH1 ERO1A ERRFI1 ESCO1 ESD ETNK1 ETS1 ETS2 EVA1B EXOC3L4 EXOC5 EXOC6B EXOSC5 EXOSC7 EXTL3 EZH2 EZR FAAP100 FAAP20 FABP5 FAIM FAM111A FAM114A2 FAM133B FAM162A FAM174A FAM204A FAM234B FAM3C FAM53B FAM76A FAM76B FAR1 FARSA FASTK FAU FBL FBLIM1 FBLN5 FBXL20 FBXO11 FBXO33 FBXO34 FBXW2 FCGR2B FCGRT FEM1C FERMT3 FGD2 FGFR1OP2 FGL2 FHL3 FIBIN FILIP1L FIP1L1 FKBP1A FKBP3 FKBP4 FKBP5 FLNA FLOT1 FNBP1 FNBP1L FNBP4 FNDC3B FNIP1 FOSL2 FOXN3 FOXP1 FRG1 FRRS1 FRYL FSTL1 FUBP1 FUCA1 FUCA2 FUNDC2 FXYD5 FYB1 G6PC3 GABPB1 GALNT1 GALNT10 GAN GAPDH GAS1 GAS7 GATAD2B GATM GBA1 GBP2 GCC2 GCLM GDE1 GDF15 GDF3 GET4 GGCT GGH GID4 GID8 GINM1 GIT2 GLG1 GLIPR1 GLMP GLOD4 GM2A GMFG GNA12 GNA13 GNAI2 GNB1 GNG5 GNGT2 GNL2 GNPDA1 GNS GOLGA7 GPALPP1 GPATCH8 GPR35 GPR65 GPR85 GPS1 GPX1 GPX4 GRINA GRIPAP1 GRN GRPEL1 GSK3A GSPT1 GSS GSTM1 GSTO1 GTF2A2 GTF2B GTF2F2 GTF3A GTF3C4 GTPBP2 GUK1 GUSB H1-0 H1-2 H2AJ H2AZ1 H3-3A H3-3B HACD2 HACD3 HACE1 HADH HADHA HARS1 HAT1 HBP1 HDAC5 HDGF HECTD1 HELB HERPUD1 HERPUD2 HES6 HEXB HIBADH HIGD1A HIGD2A HIKESHI HINT1 HINT2 HIP1 HIPK2 HIVEP1 HLTF HM13 HMG20B HMGCR HMGN1 HMOX2 HNRNPA0 HNRNPA1 HNRNPDL HNRNPH1 HNRNPH2 HNRNPL HNRNPLL HNRNPUL1 HNRNPUL2 HOOK3 HP1BP3 HPGD HRAS HSD17B10 HSD17B4 HSP90AA1 HSP90B1 HSPA1A HSPA1B HSPA4 HSPA5 HSPB1 HSPD1 HTRA2 HTRA3 HYCC1 HYOU1 ID1 ID3 IDH1 IDH2 IDH3B IDNK IER2 IER3 IER3IP1 IER5 IFI27 IFI30 IFI35 IFIH1 IFITM2 IFITM3 IFNAR2 IFRD1 IFT27 IGF1 IGFBP7 IGSF8 IKZF1 IL10RA IL15 IL1A IL1R2 IL1RN IL4R IL6ST ILF2 IMP3 IMPDH2 ING5 INO80B INPP4B INTS8 IP6K1 IPO11 IPO5 IQGAP1 IQGAP2 IRAG2 IRF2BP2 IRF7 IRF8 IRGM ISCU ISG15 IST1 ISY1 ITGA4 ITGA5 ITGA6 ITGA8 ITGA9 ITGAM ITGAX ITGB1BP1 ITGB2 ITGB5 ITM2C ITPKB ITPRID2 ITPRIPL1 ITPRIPL2 ITSN2 JDP2 JMJD1C JMY JPT1 JUN JUNB JUP KANSL1 KANSL3 KARS1 KAT6A KCMF1 KCNJ10 KCNK13 KCNK6 KCTD2 KDELR2 KDM5A KDM5B KDM7A KGD4 KIDINS220 KIF16B KIF1B KIF5B KIN KLC2 KLF10 KLF4 KLF6 KLHDC2 KLHL20 KLHL28 KLHL9 KMT2C KNOP1 KPNA1 KRAS KRCC1 KRIT1 KRR1 L1CAM LAGE3 LAMTOR5 LAP3 LARS2 LAS1L LBH LCORL LCP1 LDHA LDLRAP1 LEPROT LGALS1 LGALS3 LGALS3BP LGALS8 LGALS9 LILRA5 LILRA6 LIMA1 LIMD1 LIN7C LITAF LMAN2 LMNA LMNB1 LMO4 LNPEP LPAR6 LPCAT1 LPCAT3 LPL LRP1 LRPAP1 LRRC25 LRRC28 LRRFIP2 LSM12 LSM14A LSM3 LSM4 LSM8 LTN1 LUC7L2 LUC7L3 LUZP1 LY6E LY6S LY9 LYN LYPLA2 LYRM2 M6PR MACF1 MACROH2A1 MAFB MAFG MAG MAGOH MAML3 MAN1A2 MAN2B1 MANBA MAP1LC3B MAP2K4 MAP2K7 MAP3K10 MAP3K11 MAP3K2 MAP3K7 MAP3K8 MAP4 MAP4K3 MAPK1 MAPK1IP1L MAPK6 MAPRE1 MAPRE2 MARCHF2 MARCHF7 MARCKS MARCKSL1 MARF1 MAST2 MAST3 MAT2A MAT2B MATK MATR3 MAU2 MAX MBD5 MBNL1 MBNL2 MBTD1 MCL1 MCM3 MCM6 MCMBP MCPH1 MCTP1 MCUB MDH1 MDM4 MDP1 MEA1 MECP2 MED12 MED13 MED25 MED7 MEF2A MEF2D MERTK METTL1 METTL23 MFAP3 MFAP4 MFF MFGE8 MFNG MGA MGAT2 MGAT4A MGP MIA2 MICAL2 MICOS10 MICU3 MIDN MINDY3 MKLN1 MKNK1 MKNK2 MLF2 MMP12 MMP13 MMP14 MNAT1 MNDA MOB4 MON2 MPC1 MPC2 MPDU1 MPG MPV17L2 MRC1 MRE11 MRPL15 MRPL17 MRPL2 MRPL20 MRPL21 MRPL23 MRPL24 MRPL30 MRPL33 MRPL34 MRPL35 MRPL36 MRPL39 MRPL47 MRPL50 MRPL52 MRPS12 MRPS14 MRPS15 MRPS17 MRPS18A MRPS25 MRPS33 MRPS34 MRPS5 MS4A14 MS4A7 MSL1 MSL2 MSRB1 MTA2 MTARC2 MTF2 MTIF2 MTM1 MTPN MTR MTSS1 MVP MXD1 MXD4 MYCBP2 MYD88 MYEF2 MYG1 MYH10 MYH11 MYH9 MYL12A MYL6 MYLIP MYO1C MYO1G MYO5A N4BP2L1 NAA30 NAA38 NAAA NABP1 NACA NAMPT NAPSA NARS1 NBEA NBEAL1 NCF1 NCF4 NCK1 NCKAP1L NCOA1 NCOA5 NCSTN NDST1 NDUFA10 NDUFA11 NDUFA3 NDUFA5 NDUFA7 NDUFB11 NDUFB3 NDUFB4 NDUFB7 NDUFB8 NDUFB9 NDUFC1 NDUFS3 NDUFS4 NDUFS8 NDUFV3 NEDD8 NEK6 NELFA NEURL3 NFATC1 NFE2L1 NFE2L2 NFIC NFKB1 NFKB2 NFKBIA NFKBID NFKBIE NFKBIZ NGLY1 NIBAN1 NINJ1 NIPSNAP3B NISCH NME1 NMI NMT1 NOD1 NOMO1 NOP10 NOP14 NPL NPLOC4 NPM1 NR1D2 NR3C1 NRBP1 NRIP1 NRP1 NSA2 NSD1 NSFL1C NSMCE2 NT5C NT5C3A NT5DC3 NTPCR NTRK3 NUBP1 NUBP2 NUDC NUDT14 NUDT19 NUDT3 NUDT5 NUFIP2 NUP214 NUP88 NUPR1 NUS1 NVL NXT1 OARD1 OAT OAZ1 OCIAD1 OCRL OCSTAMP OGA OGDH OGFR OGN OGT OLA1 OLFM1 ORAI1 ORMDL2 ORMDL3 OS9 OSBPL11 OSGEP OSGIN2 OST4 OSTC OTUB1 OXA1L P2RX4 P2RY14 PA2G4 PABIR1 PABPC1 PABPN1 PAFAH1B1 PAICS PAK2 PAN3 PANK2 PARK7 PARL PARP12 PARP14 PARP4 PARVG PAXBP1 PBDC1 PBRM1 PBX1 PBX3 PBXIP1 PCBP2 PCF11 PCM1 PCNX1 PDE3B PDE8A PDGFB PDK1 PDLIM2 PDLIM4 PDLIM7 PDP2 PEAK1 PECAM1 PER1 PEX3 PF4 PFDN1 PFDN5 PFKFB3 PGAP1 PGAP2 PGLS PGS1 PHACTR4 PHAX PHB2 PHC2 PHF10 PHF14 PHF20L1 PHF21A PHLDA1 PHTF2 PIANP PICALM PID1 PIEZO1 PIK3CB PIK3R1 PIP5K1C PITPNA PJA1 PJA2 PKM PLA2G4A PLAA PLAAT3 PLAUR PLBD2 PLD3 PLD4 PLEKHA1 PLEKHA2 PLEKHA3 PLEKHA8 PLEKHJ1 PLIN2 PLP2 PLSCR3 PLXDC2 PLXNB2 PLXND1 PMAIP1 PMEPA1 PMPCB PMVK PNKP PNP PNPLA2 PNPLA7 PNRC1 PNRC2 POFUT2 POFUT4 POGK POGZ POLD3 POLD4 POLE4 POLR1D POLR2A POLR2E POLR2G POLR2I POLR2J POM121 POMP PON3 POSTN PPARG PPDPF PPFIBP1 PPIA PPID PPIL4 PPM1B PPP1CA PPP1CB PPP1CC PPP1R12A PPP1R14A PPP1R15A PPP1R16A PPP1R1A PPP1R2 PPP1R3B PPP2R1A PPP2R2A PPP2R5C PPT1 PPTC7 PRAMEF8 PRDM2 PRDX1 PRDX5 PRDX6 PRELID1 PREX1 PRKAB1 PRKACA PRKACB PRKAR1A PRKRIP1 PRMT1 PRP4K PRPF18 PRPF19 PRPF38A PRPF39 PRPS2 PRR12 PRRC2B PRXL2A PSAT1 PSEN1 PSEN2 PSMA6 PSMB10 PSMB3 PSMB4 PSMB5 PSMB6 PSMB7 PSMC1 PSMC2 PSMC3 PSMC4 PSMD11 PSMD14 PSMD2 PSMD7 PSMD8 PSME1 PSME3 PSME4 PSTK PTBP1 PTCHD1 PTEN PTGER4 PTGIR PTGS1 PTMA PTP4A1 PTPN11 PTPN22 PTPN6 PTPN9 PTPRC PTPRO PTRHD1 PTS PTTG1 PUS1 PVR PWWP2A PXN PYCR2 PYHIN1 QKI QSOX1 R3HCC1L R3HDM1 R3HDM2 R3HDM4 RAB18 RAB1B RAB20 RAB29 RAB2A RAB3GAP1 RAB40C RAB43 RAB5B RAB5C RAB7B RABAC1 RABIF RAC1 RAD23A RAE1 RAI1 RALBP1 RALGAPA2 RAMAC RAN RANBP10 RANGAP1 RAP1B RAP1GAP2 RAP2C RAPGEF1 RAPGEF2 RAPSN RARS1 RASA2 RASGEF1B RASGRP1 RASL12 RASSF2 RASSF8 RB1CC1 RBBP6 RBBP7 RBBP8 RBCK1 RBFA RBM15 RBM28 RBM3 RBM39 RBM42 RBM4B RBM5 RBPMS RBX1 RC3H2 RCHY1 RCOR1 RECQL RELA RELB RELL1 RER1 RERE RETREG3 REV3L REXO2 RGL1 RGS2 RHEB RHOB RHOG RHOH RHOQ RILPL2 RIN2 RIOK1 RNF10 RNF11 RNF114 RNF126 RNF141 RNF150 RNF166 RNF167 RNF19A RNF19B RNF220 RNF38 RNF5 RNFT1 RNMT RNPEP RNPEPL1 ROCK1 ROGDI ROMO1 RORA RP9 RPE RPF1 RPF2 RPL10A RPL13A RPL14 RPL15 RPL17 RPL18 RPL18A RPL19 RPL21 RPL22 RPL22L1 RPL23 RPL24 RPL26 RPL27A RPL28 RPL29 RPL30 RPL31 RPL32 RPL34 RPL35A RPL36A RPL36AL RPL37 RPL37A RPL38 RPL39 RPL41 RPL7 RPL8 RPLP0 RPLP2 RPN2 RPRD2 RPS10 RPS11 RPS12 RPS13 RPS14 RPS15A RPS16 RPS17 RPS18 RPS19 RPS19BP1 RPS2 RPS20 RPS21 RPS24 RPS25 RPS26 RPS27A RPS28 RPS4X RPS5 RPS6KA1 RPS7 RPS8 RPS9 RPSA RPTOR RRAGA RRAGC RRAS RRP1 RRS1 RSBN1L RSF1 RSL1D1 RSPRY1 RSRC1 RSRC2 RSU1 RTF1 RTN4 RUFY1 RUNX1 RYBP S100A10 S100A11 S100A4 S100A6 S1PR1 SAFB SAFB2 SAMHD1 SAMSN1 SAP18 SAP30L SARAF SART1 SART3 SASH1 SAT1 SBF2 SCAF8 SCAND1 SCAPER SCARB2 SCMH1 SCNM1 SCOC SCP2 SCPEP1 SCYL1 SDC3 SDC4 SDCCAG8 SDE2 SDHA SDHB SDHD SEC11A SEC23B SEC24C SEC61B SEC63 SELENOM SELENOS SENP2 SEPTIN11 SEPTIN8 SERBP1 SERF2 SERINC1 SERP1 SERPINB9 SERPINE1 SERTAD1 SERTAD2 SETD2 SETDB2 SF1 SF3A2 SF3B1 SF3B2 SF3B5 SFT2D1 SFXN1 SGCB SGMS1 SH3BGRL SH3BGRL3 SH3BP1 SH3GLB1 SH3GLB2 SHISA5 SHLD2 SHOC2 SHPRH SHTN1 SIPA1L1 SIRPA SIRT1 SIVA1 SKAP2 SKI SKIL SKP1 SLBP SLC15A3 SLC17A5 SLC20A1 SLC25A11 SLC25A20 SLC25A3 SLC25A39 SLC25A5 SLC31A2 SLC33A1 SLC35A2 SLC35A4 SLC38A1 SLC43A2 SLC5A3 SLC5A6 SLC6A6 SLC71A1 SLC7A11 SLC8A1 SLC9A8 SLF2 SLFN5 SLIRP SLMAP SLTM SMAD3 SMAD4 SMAD5 SMAD7 SMAP1 SMARCA4 SMARCB1 SMARCD2 SMARCE1 SMC5 SMCR8 SMDT1 SMG1 SMG6 SMG9 SMIM12 SMIM7 SMNDC1 SMOC2 SMTN SNAPC1 SNAPC5 SNF8 SNRNP27 SNRNP40 SNRNP48 SNRPB SNRPB2 SNRPC SNRPD2 SNX11 SNX13 SNX17 SNX3 SOCS2 SOCS3 SON SP1 SP110 SP3 SPACA6 SPAG9 SPARC SPATA13 SPATA6 SPCS1 SPCS2 SPECC1 SPINT1 SPOPL SPP1 SPTAN1 SPTBN1 SPTY2D1 SQOR SRGAP2 SRGAP3 SRI SRP19 SRP9 SRPK1 SRPK2 SRPRA SRRD SRRM2 SRSF1 SRSF10 SRSF11 SRSF2 SRSF5 SRSF6 SSBP1 SSBP4 SSH1 SSR2 SSR3 SSR4 SSU72 ST3GAL1 ST8SIA4 STAB1 STAG2 STAP1 STARD13 STARD8 STAT1 STAT5B STAT6 STING1 STIP1 STK10 STK16 STK3 STK38 STK4 STMN1 STOML2 STON2 STRAP STRN3 STT3A STX16 STX5 STXBP2 SUB1 SUCLA2 SULF2 SUMO2 SURF4 SUSD6 SVIL SWAP70 SWT1 SYCE2 SYF2 SYNE1 SYNJ2 SYPL1 SYS1 SZRD1 TAB2 TAF1B TAF1D TAF7 TAF8 TAGLN TAGLN2 TANC2 TANGO2 TANK TAOK1 TARDBP TASOR TAX1BP1 TAX1BP3 TBC1D14 TBC1D15 TBC1D20 TBC1D9 TBPL1 TCF12 TCF25 TDP2 TECR TERF1 TET2 TET3 TFE3 TGFBI TGFBR1 TGIF1 THAP11 THOC6 THRAP3 TICAM1 TIMM10B TIMM13 TIMM50 TIMP3 TIPARP TIRAP TJP2 TLN1 TLNRD1 TLR1 TM2D2 TM2D3 TM4SF1 TM6SF1 TMCC1 TMED5 TMED9 TMEM106B TMEM115 TMEM119 TMEM123 TMEM126A TMEM131 TMEM135 TMEM14C TMEM164 TMEM165 TMEM167A TMEM168 TMEM176B TMEM183A TMEM208 TMEM219 TMEM229B TMEM234 TMEM248 TMEM258 TMEM259 TMEM33 TMEM37 TMEM50A TMEM51 TMEM59 TMEM60 TMEM68 TMEM87B TMF1 TMOD3 TMX3 TNF TNFRSF11A TNFRSF1A TNFSF13B TNRC18 TNRC6A TNRC6B TNRC6C TOM1 TOMM40 TOMM7 TONSL TOP2A TOP2B TOPBP1 TOR1AIP2 TOR2A TOR4A TPCN2 TPI1 TPM2 TPPP3 TPT1 TRA2B TRAF1 TRAF3 TRAF7 TRAFD1 TRAM1 TREM2 TRIM25 TRIM26 TRIM33 TRIM35 TRIM39 TRIM47 TRIM65 TRIO TRIP11 TRNT1 TRPM2 TRPS1 TRPV4 TSC1 TSC2 TSC22D2 TSC22D3 TSG101 TSHZ1 TSPAN14 TSPAN17 TSPAN33 TSPO TSSC4 TTC5 TTC9C TTYH2 TUBA1A TUBA4A TUBB4B TUBGCP4 TULP4 TUT7 TXLNA TXN TXN2 TXNDC15 TXNRD2 U2AF1 U2SURP UBA1 UBAC1 UBALD1 UBAP1 UBC UBE2D1 UBE2E1 UBE2G2 UBE2H UBE2I UBE2J1 UBE2J2 UBE2K UBE2L3 UBE2N UBE2Q1 UBE3A UBL3 UBL4A UBL5 UBN1 UBN2 UBQLN1 UBQLN2 UBR3 UBR4 UBR5 UBXN2A UCP2 UEVLD UFC1 UFD1 UFM1 UGCG UGP2 UHMK1 UHRF2 UMAD1 UPF2 UQCR10 UQCR11 UQCRB UQCRC1 UQCRC2 UQCRFS1 UQCRH UQCRQ URI1 USF3 USO1 USP1 USP16 USP22 USP33 USP34 USP36 USP4 USP7 UST UTP14A UTP3 UVRAG UXS1 VAMP7 VASP VAV2 VCAM1 VCP VDAC1 VDAC2 VEGFB VHL VIM VIPR1 VKORC1 VMA21 VOPP1 VPS13A VPS13C VPS18 VPS26A VPS29 VPS36 VPS53 VSIR WAPL WAS WASF2 WBP1 WDR12 WDR37 WDR41 WDR43 WDR44 WDR70 WDR83 WDR91 WLS WSB1 WTAP WWP2 XBP1 XIAP XPO6 XRCC4 XRN1 XRN2 XYLT1 YIPF1 YIPF3 YLPM1 YPEL2 YRDC YTHDC1 YTHDF3 YWHAB YWHAG YWHAQ ZBTB20 ZBTB21 ZBTB38 ZBTB7A ZBTB7B ZC3H12A ZC3H7A ZC3HC1 ZCCHC17 ZCCHC4 ZCCHC7 ZCCHC8 ZDHHC18 ZDHHC20 ZEB1 ZEB2 ZFAND2B ZFAND5 ZFAND6 ZFHX2 ZFHX3 ZFP36 ZFP36L1 ZFPL1 ZFYVE16 ZFYVE28 ZKSCAN3 ZMAT2 ZMIZ1 ZMIZ2 ZMYM2 ZMYND11 ZMYND15 ZNRF2 ZRANB2 ZSCAN12 ZYG11B ZYX ZZEF1

Column: jci-134-173448-s014.xlsx-IC11-gene
Genes (2491): AASDHPPT ABCA3 ABCA9 ABCC1 ABCC9 ABCF1 ABCF2 ABCG1 ABHD12 ABHD16A ABI1 ABI3 ABL1 ABL2 ABLIM1 ABRACL ACADS ACADVL ACAP2 ACCS ACLY ACO2 ACOX3 ACP6 ACSL3 ACTB ACTG1 ACTN1 ACTR2 ACTR3 ACTR5 ACVR2A ADAM10 ADAM15 ADAM19 ADAM33 ADAM9 ADAMTS10 ADAP2 ADD3 ADGRE1 ADGRL1 ADGRL2 ADK ADPRH ADRB2 ADSL AEBP2 AFDN AFG2A AFG3L2 AGAP1 AGGF1 AGO3 AGTPBP1 AGTRAP AHCTF1 AHCYL1 AHNAK AIF1 AK6 AKAP11 AKAP13 AKAP9 AKR1A1 AKR1B10 AKT1 AKT1S1 AKTIP ALCAM ALDOA ALG5 ALG9 ALKBH8 ALOX5AP ALS2 ANAPC11 ANAPC15 ANAPC5 ANKIB1 ANKLE1 ANKMY2 ANKRA2 ANKRD11 ANKRD13A ANKRD16 ANKRD26 ANKRD44 ANKRD52 ANLN ANP32A ANTKMT ANXA1 ANXA3 ANXA4 ANXA5 AP1M1 AP2B1 AP3B1 AP3D1 AP3M1 APAF1 APBB1IP APC APH1B API5 APOBEC1 APOE APPBP2 APPL2 APRT AQP1 ARC AREG ARF3 ARF4 ARFIP1 ARHGAP15 ARHGAP17 ARHGAP22 ARHGAP26 ARHGAP30 ARHGAP31 ARHGAP35 ARHGAP9 ARHGEF1 ARHGEF12 ARHGEF40 ARHGEF6 ARID2 ARID3A ARID5B ARL4C ARL5C ARL6IP5 ARL8A ARL8B ARMC8 ARMCX3 ARNT ARPC1B ARPC2 ARPC3 ARPC4 ARPP19 ARRB2 ARRDC2 ARRDC3 ARSA ARSB ASAH1 ASF1A ASH1L ASPM ASS1 ASXL1 ASXL2 ATAD2 ATAD5 ATE1 ATF3 ATG12 ATG16L1 ATG9A ATIC ATL3 ATM ATMIN ATOX1 ATP11A ATP11B ATP13A2 ATP13A3 ATP1A1 ATP2B4 ATP5F1A ATP5F1C ATP5F1D ATP5F1E ATP5IF1 ATP5MC1 ATP5MC2 ATP5MC3 ATP5MF ATP5MG ATP5MK ATP5PD ATP5PO ATP6V0E1 ATP6V1E1 ATP8A1 ATP8B4 ATRAID ATRX ATXN1 ATXN10 ATXN2 ATXN7L1 ATXN7L3 ATXN7L3B AUP1 AUTS2 B2M B3GAT3 B4GALT1 BANF1 BANK1 BASP1 BAZ1B BAZ2A BCAP29 BCAP31 BCAS2 BCKDHA BCKDK BCL2 BCL9 BCOR BGN BID BIN1 BIN3 BIRC2 BIRC6 BLM BLMH BLVRA BLVRB BOLA2 BPTF BRAT1 BRCA1 BRD1 BRD2 BRD3 BRD7 BRF1 BRIP1 BRK1 BROX BRWD3 BSG BST2 BTAF1 BTBD1 BTBD9 BTF3 BTF3L4 BTG1 BTG2 BTRC BUB1B BUB3 BZW2 C1D C1QA C1QB C1QC C2CD2 C3AR1 C4B C5AR1 CAAP1 CACTIN CACUL1 CADM1 CALHM2 CALM1 CALM3 CAMK1 CAMSAP1 CAMTA2 CANX CAP1 CAPG CAPN1 CAPN7 CAPRIN1 CAPZA1 CAPZA2 CAPZB CARD19 CARHSP1 CARM1 CASC3 CASD1 CASK CASP4 CASP6 CASP8AP2 CAST CAT CAV1 CAV2 CAVIN1 CBL CBX1 CBX4 CBX5 CBX6 CCAR1 CCDC12 CCDC138 CCDC18 CCDC186 CCDC25 CCDC50 CCDC66 CCDC71L CCDC86 CCDC88A CCDC88C CCDC91 CCDC97 CCL2 CCL24 CCL25 CCL3 CCL4 CCL7 CCL8 CCN2 CCNA2 CCNB1 CCND2 CCND3 CCNI CCNL1 CCNL2 CCNT2 CCP110 CCR2 CCRL2 CCSAP CCT3 CCT5 CD14 CD151 CD163 CD2AP CD300A CD302 CD34 CD38 CD44 CD48 CD52 CD53 CD69 CD72 CD74 CD79B CD81 CD84 CD86 CD9 CD99L2 CDC20 CDC25A CDC25B CDC27 CDC42 CDC42BPA CDC50A CDC6 CDC7 CDC73 CDCA4 CDCA7L CDIPT CDK11B CDK19 CDK2AP2 CDK5RAP2 CDK6 CDKAL1 CDKN2AIP CDKN2C CDKN2D CDPF1 CDR2 CDYL CEBPB CEBPE CEBPZOS CENPC CENPF CENPH CENPO CENPQ CEP104 CEP112 CEP128 CEP20 CEP290 CEP295 CEP350 CEP43 CEP57 CEP57L1 CEP72 CEP76 CEP83 CEP85 CERS2 CERS4 CERS5 CERT1 CFAP43 CFAP97 CFH CFL1 CFL2 CH25H CHAF1A CHD9 CHERP CHKB CHML CHMP1A CHMP2A CHMP3 CHSY1 CHTF18 CHTOP CHURC1 CIAO2A CIBAR1 CITED2 CIZ1 CKAP5 CKS1B CLCN4 CLCN5 CLEC12A CLEC16A CLEC4D CLEC5A CLEC6A CLIC1 CLIC4 CLK2 CLK3 CLK4 CLN6 CLN8 CLPP CLSPN CLSTN1 CLTA CMC2 CMKLR1 CMPK1 CNDP2 CNEP1R1 CNN3 CNOT1 CNOT2 CNOT6L CNRIP1 CNTD1 CNTLN CNTRL COA8 COG1 COL14A1 COL1A1 COL1A2 COL3A1 COLEC12 COLGALT1 COMMD7 COP1 COPA COPB2 COPS6 COPZ1 COQ10B COQ5 COQ8B CORO7 COTL1 COX4I1 COX5A COX5B COX6A1 COX6B1 COX6C COX7A2 COX7A2L COX7B COX8A CPAP CPD CPNE2 CPSF2 CPSF6 CPT2 CRACR2B CREB1 CREB3 CREBBP CREG1 CRELD2 CRIP1 CRLF2 CRLF3 CROT CRTC3 CRYAB CS CSF1R CSK CSNK1A1 CSNK1D CSNK1E CSNK2B CSPP1 CSRNP1 CSRP1 CTBP2 CTC1 CTCF CTDP1 CTDSP1 CTDSP2 CTNNA1 CTNNBIP1 CTSA CTSB CTSC CTSD CTSH CTSO CTSS CTSZ CUEDC1 CUEDC2 CUL1 CUL4A CWC15 CWC27 CWF19L1 CWF19L2 CX3CR1 CXCL1 CXCL10 CXCL12 CXCL16 CXCL2 CXCR4 CYB5R4 CYBA CYC1 CYFIP2 CYP27A1 CYRIB CYSLTR1 CYTH1 DAAM1 DAG1 DAGLB DAPP1 DBI DBNL DCAF10 DCAF15 DCAF8 DCBLD2 DCLRE1A DCLRE1B DCN DCP2 DCPH1 DCTN3 DCXR DDI2 DDOST DDX1 DDX10 DDX11 DDX18 DDX21 DDX3X DDX47 DDX50 DDX55 DENND1A DENND4C DENND5B DENR DEPDC5 DEPTOR DERL1 DGKD DGKZ DHDDS DHFR DHPS DHX16 DHX36 DHX9 DIABLO DIAPH3 DICER1 DIDO1 DIP2B DIPK1A DISC1 DKC1 DLG1 DMD DNA2 DNAJA2 DNAJB11 DNAJB4 DNAJB6 DNAJB9 DNAJC13 DNAJC19 DNAJC3 DNASE1L3 DNASE2 DNM1L DOCK11 DOCK2 DOCK4 DOK3 DOP1A DPAGT1 DPEP2 DPF2 DPH3 DPM1 DPP8 DPY30 DSEL DSTN DTL DTX3L DUSP1 DUSP10 DUSP16 DUSP2 DUSP6 DUT DVL1 DYNC1I2 DYNLL1 DYNLRB1 DYNLT2B E2F8 ECD ECH1 ECM1 ECT2 EDC4 EDEM3 EDF1 EDNRB EED EEF1A1 EEF1AKMT1 EEF1D EEF1G EEF2 EEF2K EEIG2 EFHD2 EHD1 EIF2A EIF2AK2 EIF2B4 EIF3D EIF3H EIF3I EIF3K EIF4A1 EIF4E EIF4E2 EIF4EBP1 EIF4G1 EIF5A EIF5B EIF6 ELAVL1 ELF1 ELK4 ELL ELN ELOB ELOVL1 EMC1 EMC10 EMC7 EMG1 EMILIN2 EML4 EMP1 EMSY ENC1 ENG ENO1 ENOX2 ENSA ENTR1 ENY2 EPC1 EPC2 EPN1 EPRS1 ERCC6L ERH ESCO1 ESCO2 ESD ESF1 ESR1 ETFB ETFRF1 ETHE1 ETNK1 ETS1 ETS2 ETV1 ETV3 ETV6 EVA1B EVL EWSR1 EXOC1 EXOC5 EXOC6B EXT1 EXTL2 EXTL3 F11R F13A1 F3 FAAP100 FAF2 FAM111A FAM114A2 FAM120B FAM133B FAM162A FAM193A FAM193B FAM199X FAM204A FAM222B FAM234A FAM76B FANCA FANCD2 FANCF FASTK FAU FBLIM1 FBLN2 FBRS FBXL12 FBXL20 FBXL5 FBXO22 FBXO33 FBXO8 FBXO9 FCER1G FCF1 FCGR1A FCGR2B FCHO2 FCHSD2 FDFT1 FDPS FEM1B FER FERMT2 FERMT3 FGD1 FGD2 FGL2 FHIP2A FHOD1 FIBP FILIP1L FIP1L1 FKBP15 FKBP1A FLAD1 FLNA FLOT2 FMNL1 FMNL3 FMR1 FNDC3B FOLR2 FOS FOSL2 FOXM1 FOXN3 FOXRED1 FRG1 FRMD4A FRMD4B FRMD8 FRRS1 FRS2 FRY FRYL FSD1L FTH1 FTL FTO FUBP3 FUCA2 FUNDC2 FUS FXN FXYD2 FXYD5 FYTTD1 FZD1 FZR1 G3BP1 G3BP2 GAA GABARAP GABPB2 GADD45G GALNT11 GALNT7 GAPDH GAPVD1 GAS6 GAS7 GASK1B GATAD2A GBF1 GCC2 GCNT1 GDA GDE1 GDI1 GDI2 GEMIN2 GFER GFRA2 GGPS1 GIGYF1 GIMAP6 GINS2 GIT2 GK GLIPR1 GLMP GLRX GLRX2 GLS GLT8D1 GLTP GLUD1 GMEB1 GMEB2 GNA13 GNAI2 GNAI3 GNAQ GNB1 GNB2 GNG5 GNGT2 GNL3 GNS GOLGA2 GOLGA3 GOLGA4 GOLGB1 GOLIM4 GOLM1 GON4L GOT1 GOT2 GPAA1 GPALPP1 GPATCH11 GPATCH2 GPATCH8 GPN1 GPR107 GPR146 GPR160 GPR65 GPS1 GPSM3 GPX1 GRB2 GRINA GRK3 GRN GRPEL2 GSAP GSK3A GSK3B GSR GSTM1 GTF2F1 GTF2H1 GTF2H5 GTF3C1 GTF3C2 GTPBP2 GTPBP4 GTSE1 GUSB GZF1 H1-0 H1-1 H1-3 H1-4 H2AC25 H2AC8 H2AZ1 H3-3B HACD1 HADHA HAUS3 HAUS4 HAUS8 HAVCR2 HBEGF HDAC7 HDGF HDLBP HEATR1 HEATR5A HEATR6 HECTD1 HERC1 HERPUD1 HEXB HIGD2A HINT1 HIP1 HIVEP1 HJURP HMCES HMGB3 HMGN1 HMGN2 HMMR HNRNPA2B1 HNRNPDL HNRNPUL1 HNRNPUL2 HOOK3 HOPX HPCAL1 HPS4 HS2ST1 HS6ST1 HSD17B11 HSP90AA1 HSP90AB1 HSPA14 HSPA1A HSPA1B HSPA4L HSPA5 HSPA8 HSPA9 HSPB1 HSPH1 HTRA1 HTRA3 HUWE1 IARS2 ICAM1 ICE1 ID2 IDH2 IER5 IFFO1 IFI27 IFI30 IFI35 IFIT2 IFIT3 IFITM3 IFNAR1 IFNGR1 IFT38 IFT88 IGSF8 IKBIP IL10RA IL16 IL17RA IL4R IL6ST IMPACT IMPDH2 INF2 ING2 ING4 INIP INO80B INO80C INO80D INPP4A INPP4B INTS1 INTS13 INTS6L INTS7 INTS9 IP6K1 IP6K2 IPO5 IPO7 IQGAP3 IRAK1 IREB2 IRF1 IRF3 IRF4 IRF7 IRF8 IRGM ISG15 ISLR ISOC1 ISY1 ITGA4 ITGA5 ITGA6 ITGAL ITGAM ITGAX ITGB1 ITGB7 ITM2C ITPKB ITPR1 ITSN2 JADE1 JDP2 JMJD1C JMJD6 JOSD2 JRKL JUN JUND JUP KAT2B KCNK13 KCNN4 KCTD10 KCTD5 KCTD6 KDM2A KDM3A KDM4C KDM6B KEAP1 KHDRBS1 KHSRP KIDINS220 KIF11 KIF15 KIF1B KIF20B KIF22 KIF23 KIF4A KIN KLF4 KLF9 KLHDC10 KLHL24 KLHL7 KMT2D KMT2E KNL1 KNSTRN KPNA2 KPNA4 KPNB1 KRI1 KRR1 KRTCAP2 KSR1 KTN1 KXD1 L1CAM LACC1 LACTB LAMB2 LAMTOR1 LAMTOR3 LANCL2 LAPTM4A LAPTM5 LARGE1 LARP1B LARP4 LARS1 LAT2 LATS2 LBR LCOR LCORL LCP1 LDAF1 LDHA LDLR LEMD3 LENG8 LENG9 LGALS1 LGALS3 LGALS3BP LGALS9 LGMN LHFPL2 LHFPL6 LIAS LIFR LIG1 LILRA5 LIN52 LLPH LMAN2L LMBR1L LMBRD1 LMO4 LONP2 LONRF3 LOXL1 LPAR1 LPAR6 LPCAT2 LPCAT3 LPIN2 LPL LPP LRIF1 LRP1 LRP10 LRPPRC LRRC41 LRRC59 LRRCC1 LRRFIP1 LRRK1 LSG1 LSM14A LSM2 LSP1 LTA4H LTB4R LTBP1 LUC7L LUC7L2 LUM LY6S LY75 LY86 LYRM9 LYVE1 MADD MAFB MAGI2 MAGOH MALSU1 MAML2 MAML3 MAN2A2 MANBA MAP1A MAP2K2 MAP2K3 MAP3K3 MAP3K5 MAP3K8 MAP4 MAP4K4 MAPK6 MAPK7 MAPK8IP3 MAPK9 MAPKAP1 MARCHF2 MARCHF6 MARCHF7 MARF1 MARK3 MAST3 MAST4 MAT2B MAU2 MAZ MBD6 MBNL3 MBP MCM3 MCM4 MCM7 MCPH1 MCRIP1 MCUB MDH2 MDP1 MECP2 MED10 MED11 MED12 MED15 MED20 MED7 MEF2C MEGF8 METAP1D METRNL METTL23 METTL25B METTL3 MEX3B MFAP4 MFAP5 MFGE8 MGA MGAT4A MGAT4B MGP MIA3 MIB2 MICAL3 MICALL1 MID1 MIDN MIER1 MINK1 MIS12 MIS18A MITD1 MITF MKI67 MKLN1 MLLT3 MMD MMP12 MMP14 MMP19 MMP9 MNT MOB1A MOB4 MON2 MPC1 MPDU1 MPEG1 MPHOSPH10 MPHOSPH8 MPHOSPH9 MPND MPP7 MPRIP MPV17 MROH1 MRPL23 MRPL27 MRPL35 MRPL38 MRPL42 MRPL51 MRPL52 MRPL54 MRPS14 MRPS21 MRPS24 MRPS35 MRPS9 MS4A14 MS4A7 MSH5 MSN MTDH MTF2 MTHFD2 MTHFS MTM1 MTMR11 MTMR4 MTMR6 MTOR MTR MTREX MTSS1 MUSTN1 MXD1 MXD3 MXD4 MYB MYBL1 MYC MYCBP2 MYD88 MYDGF MYH10 MYH11 MYL12A MYL6 MYL9 MYLIP MYLK MYO1F MYO5A MYO9B MYOM1 MYSM1 MZT1 N4BP2 NAA15 NAA16 NAA35 NAA50 NAAA NABP1 NACC1 NADK NAGLU NAMPT NAPSA NARF NASP NAT9 NAV2 NAXE NBEAL1 NBR1 NCAM1 NCAPD3 NCAPG NCEH1 NCF2 NCLN NCOA1 NCOA2 NCOR1 NCOR2 NCSTN NDE1 NDUFA1 NDUFA10 NDUFA11 NDUFA12 NDUFA2 NDUFA5 NDUFA6 NDUFAB1 NDUFB11 NDUFB5 NDUFB6 NDUFB9 NDUFC1 NDUFC2 NDUFS1 NDUFS8 NDUFV3 NECAP2 NEK2 NELFCD NEMF NEMP1 NES NEURL1B NEURL3 NF1 NF2 NFAT5 NFATC2 NFATC2IP NFATC3 NFE2L2 NFIA NFIB NFIC NFIX NFKB1 NFKBID NFKBIZ NFYA NGDN NHERF1 NHERF2 NHLRC3 NIBAN2 NID2 NIN NKAP NKTR NLK NLN NLRP3 NMD3 NME1 NNT NOC3L NOL7 NOL8 NOS1AP NPAT NPC1 NPC2 NPM1 NPM3 NPTN NQO2 NR1D2 NR3C1 NR4A2 NR4A3 NRP1 NRP2 NRROS NSD2 NSL1 NSMCE1 NSUN6 NTPCR NUAK2 NUB1 NUBP1 NUDT4 NUF2 NUP153 NUP160 NUP210 NUP50 NUP54 NUP62 NUP98 NUSAP1 NXN NXT1 NXT2 OBI1 OCEL1 ODF2L OGA OLFM1 OPA1 OPHN1 ORMDL3 OSBPL8 OSBPL9 OSGEP OSTM1 OTUD7B OTULIN OTULINL OXR1 P2RX4 P3H3 P4HA1 P4HB PA2G4 PABPC4 PAF1 PAFAH1B1 PAICS PAIP1 PAIP2 PALB2 PALLD PANK2 PARG PARK7 PARP14 PARP9 PARVB PARVG PBRM1 PBX1 PBX3 PBXIP1 PCF11 PCGF5 PCIF1 PCNP PCYOX1 PCYOX1L PCYT1A PDAP1 PDCD2L PDCD6 PDCD7 PDCL PDE3B PDE4B PDE4D PDE5A PDE7A PDGFA PDGFB PDHB PDHX PDK3 PDLIM7 PDP2 PDPN PDRG1 PDS5B PDXDC1 PDZD8 PEBP1 PECAM1 PEPD PET100 PF4 PFDN4 PFKL PFN1 PGAP1 PGGT1B PGLS PGM2L1 PHF12 PHF2 PHKB PHKG2 PHLDA1 PHLDA3 PI15 PI4K2B PIAS3 PID1 PIGQ PIK3CD PIKFYVE PILRA PIP5K1A PISD PITPNA PITPNC1 PKD2 PKDCC PKN2 PKNOX1 PLA2G15 PLA2G4A PLAA PLCB4 PLCG1 PLCG2 PLEKHA2 PLEKHA3 PLEKHA5 PLEKHG2 PLEKHH3 PLEKHO1 PLEKHO2 PLK4 PLOD3 PLPP5 PLTP PLXNA4 PLXND1 PMEPA1 PMF1 PML PMS1 PNISR PNN PNO1 PNP POC1A POFUT2 POGK POGZ POLA1 POLD1 POLD2 POLE POLG POLK POLQ POLR1A POLR1D POLR1F POLR3GL POMT1 POP5 POSTN POU2F2 PPA1 PPDPF PPIA PPID PPIF PPM1A PPM1D PPME1 PPP1CB PPP1R10 PPP1R12A PPP1R14B PPP1R15B PPP1R16B PPP1R37 PPP1R7 PPP1R9A PPP1R9B PPP2CA PPP2R2A PPP2R3A PPP2R5A PPP3CA PPP4C PPP4R3A PPWD1 PRC1 PRDM10 PRDX1 PRDX2 PRDX4 PRDX5 PREX1 PRICKLE3 PRIM2 PRKAB2 PRKAG1 PRKCSH PRKD2 PRKD3 PRKX PRMT3 PRP4K PRPF38A PRR13 PRR14 PRR5 PRR5L PRRC2C PRSS23 PSAP PSD3 PSEN1 PSENEN PSIP1 PSMB3 PSMB6 PSMB8 PSMD12 PSMD14 PSMD2 PSMD4 PSMD6 PSMD7 PSMD9 PSME2 PSMG4 PSPH PTAFR PTBP2 PTEN PTGER4 PTGES3 PTMA PTMS PTPN12 PTPN6 PTPN7 PTPN9 PTPRE PTPRJ PTRHD1 PTTG1 PYCARD PYROXD2 QPCT RAB11FIP1 RAB11FIP2 RAB18 RAB1A RAB1B RAB20 RAB35 RAB3IL1 RAB43 RAB4B RAB5C RAB8B RABAC1 RABEP1 RABEPK RABGAP1 RABGGTB RABL6 RAC1 RAD17 RAD18 RAD23A RAD51AP1 RAD51D RAD54L RAF1 RAI1 RALB RALBP1 RALGPS1 RAMP1 RANBP1 RANBP2 RAP1B RAPGEF6 RAPH1 RARS1 RASA2 RASA3 RASAL2 RASSF1 RASSF2 RASSF4 RASSF5 RB1 RB1CC1 RBBP5 RBBP6 RBL1 RBM12 RBM14 RBM26 RBM28 RBM3 RBM33 RBM39 RBM47 RBM48 RBM5 RBM6 RBM8A RBMS1 RBMX2 RBMXL1 RBP1 RBPJ RBPMS RC3H1 RC3H2 RCAN1 RCC1 RCC2 RCCD1 RCOR1 RCSD1 RDM1 REEP3 REEP4 REEP5 RELA RELB RENBP REST RETREG1 REV1 REV3L RFC2 RFLNB RFX3 RGL1 RGL2 RGS1 RGS10 RGS2 RGS7BP RHEB RHNO1 RHOB RHOBTB1 RHOJ RHOT1 RICTOR RIF1 RIPK1 RIPOR2 RIT1 RLF RNASEH2C RNASEL RNF103 RNF111 RNF114 RNF149 RNF157 RNF167 RNF2 RNF216 RNF25 RNF4 RNMT RNPEP RNPEPL1 ROCK2 ROMO1 RP2 RPAP1 RPAP2 RPE RPL11 RPL13 RPL14 RPL15 RPL18 RPL18A RPL19 RPL21 RPL22 RPL22L1 RPL23 RPL24 RPL26 RPL28 RPL29 RPL3 RPL30 RPL31 RPL32 RPL34 RPL35 RPL35A RPL36A RPL36AL RPL37 RPL37A RPL38 RPL39 RPL41 RPL6 RPL7A RPL9 RPLP1 RPS10 RPS11 RPS14 RPS15A RPS16 RPS17 RPS18 RPS2 RPS20 RPS21 RPS23 RPS24 RPS26 RPS27 RPS27A RPS27L RPS28 RPS29 RPS4X RPS5 RPS6KA3 RPS8 RPUSD4 RRAS2 RRM2 RRP1B RRP8 RSAD2 RSU1 RTCB RTN3 RTN4IP1 RTP4 RUBCN RUFY2 RUFY3 RUNX1 RUNX3 RWDD1 RWDD2A RYBP RYK S100A10 S100A13 S100A4 S100A6 S100A8 SACS SAFB SAFB2 SAMD4A SAMD4B SAMD8 SAMD9L SAP30L SAPCD2 SAR1B SASH1 SAXO6 SBF1 SBK1 SBNO1 SCAI SCAMP3 SCAP SCARB2 SCD5 SCIMP SCOC SDC4 SDCBP SDHAF4 SDHB SEC14L1 SEC22A SEC23IP SEC24A SEC61A1 SEC61B SEC61G SECISBP2L SELENBP1 SELENOF SELENOI SELENOM SELENOP SELENOS SELENOW SEMA4B SENP1 SENP7 SEPHS2 SEPTIN11 SERBP1 SERPINB8 SERPINF1 SERTAD2 SESTD1 SETD1A SETD1B SETD2 SETD3 SETD5 SETD7 SF3B2 SF3B3 SF3B6 SFMBT1 SFR1 SFSWAP SFT2D1 SFT2D2 SFXN1 SFXN5 SGK1 SGK3 SGO1 SGPL1 SH3BGRL2 SH3BGRL3 SH3GLB1 SH3PXD2A SHB SHC1 SHCBP1 SHOC2 SIAE SIN3A SIN3B SIPA1 SIVA1 SKAP2 SKI SKIL SKP1 SKP2 SLA SLAMF6 SLAMF9 SLC12A7 SLC16A6 SLC16A7 SLC24A5 SLC25A11 SLC25A20 SLC25A28 SLC25A37 SLC25A39 SLC25A45 SLC25A51 SLC27A4 SLC30A7 SLC35B1 SLC35B4 SLC35F6 SLC36A1 SLC38A10 SLC38A6 SLC39A14 SLC39A3 SLC39A7 SLC39A9 SLC40A1 SLC41A1 SLC48A1 SLC50A1 SLC5A3 SLC6A6 SLC75A1 SLC9A8 SLK SLU7 SMAD4 SMAD7 SMARCA2 SMARCA4 SMARCB1 SMARCC2 SMC1A SMC2 SMC4 SMC5 SMCHD1 SMDT1 SMG6 SMG9 SMIM14 SMIM3 SMN1 SMPD1 SMTN SMYD3 SNF8 SNRK SNRNP25 SNRNP40 SNRPD2 SNRPE SNX10 SNX17 SNX18 SNX29 SNX30 SNX4 SNX8 SOCS3 SOCS6 SOD1 SOD3 SON SORBS3 SOWAHC SP3 SPAG5 SPARC SPC25 SPCS1 SPCS2 SPECC1L SPEN SPG11 SPG21 SPG7 SPN SPNS1 SPP1 SPTBN1 SPTLC2 SPTSSA SPTY2D1 SRBD1 SRCIN1 SREBF1 SREK1 SRFBP1 SRGAP2 SRGAP3 SRGN SRM SRP19 SRRM1 SRRM2 SRSF10 SRSF5 SRSF6 SRSF9 SSB SSBP2 SSH2 SSNA1 SSR4 SSU72 ST3GAL1 ST3GAL6 ST7L ST8SIA6 STAB1 STAG1 STAP1 STARD8 STARD9 STAT1 STAT2 STAT3 STAT5A STK17B STK24 STK35 STK4 STOM STRADA STRAP STRBP STRN STX3 STX4 STX5 STX6 STX7 STXBP5 SUB1 SUCLA2 SUMO1 SUN1 SURF1 SURF4 SVBP SWT1 SYK SYNCRIP SYNE1 SYNE2 SYNJ1 SYNRG SYP SZRD1 TAB2 TADA1 TAF1 TAF10 TAF15 TAF1C TAF3 TAF7 TAGLN TAGLN2 TALDO1 TANC2 TANGO2 TANK TAOK2 TAOK3 TAPT1 TARDBP TARS2 TASOR TATDN2 TBC1D10B TBC1D4 TBC1D9B TBCA TBCB TBK1 TBL1X TBL2 TBPL1 TBXAS1 TCF12 TCF19 TCF20 TCF3 TCF7L2 TCIRG1 TCOF1 TDP1 TENT4B TERF1 TET2 TET3 TEX261 TGFB1I1 TGFBI TGFBR1 TGFBR2 TGS1 THADA THAP4 THBD THOC2 THRAP3 TIA1 TIFA TIMD4 TIMELESS TIMM13 TIMM17A TIMM17B TIMP2 TIMP3 TLE3 TLK1 TLN2 TLNRD1 TLR2 TLR4 TLR5 TM4SF1 TM6SF1 TM7SF3 TM9SF1 TM9SF4 TMBIM1 TMCC1 TMCO1 TMED10 TMED3 TMED7 TMED9 TMEM107 TMEM109 TMEM119 TMEM127 TMEM144 TMEM14C TMEM170B TMEM171 TMEM176B TMEM18 TMEM183A TMEM192 TMEM209 TMEM219 TMEM229B TMEM256 TMEM258 TMEM41B TMEM59 TMEM86A TMPPE TMSB4X TMX3 TNF TNFAIP1 TNFAIP8 TNFRSF11A TNFRSF12A TNFRSF13B TNFRSF1B TNFSF9 TNIP2 TNPO3 TNRC18 TNRC6B TNRC6C TNS3 TOM1 TOMM20 TOMM40 TOMM40L TOMM7 TOP2A TOP2B TOPBP1 TOR1AIP1 TOR1AIP2 TOR1B TOR2A TOX4 TPD52 TPM1 TPM4 TPP1 TPPP TPR TRA2A TRADD TRAF3 TRAF5 TRAF6 TRAM1 TRAPPC3 TREM2 TRIB1 TRIM11 TRIM36 TRIM37 TRIM41 TRIM44 TRIM56 TRIM8 TRIP11 TRIP12 TRIP4 TRMT6 TRPS1 TRPV2 TRRAP TSC22D1 TSC22D2 TSC22D3 TSEN15 TSLIG3C TSPO TTC14 TTC28 TTC39B TTC9C TTLL3 TTLL4 TTPAL TUBA1C TUBB2A TUBGCP6 TUT4 TVP23B TWF1 TXLNA TXN TXNDC16 TXNDC9 TXNIP TXNL1 TYK2 TYMS TYROBP TYW1 U2AF1 U2AF2 U2SURP UAP1 UBALD2 UBAP2 UBAP2L UBE2A UBE2D3 UBE2K UBE2N UBE2R2 UBE2W UBE2Z UBL5 UBN1 UBR5 UBTF UBXN2A UBXN6 UCHL5 UEVLD UGCG UGDH UGGT1 UHRF1 ULBP1 UMAD1 UNC45A UNC93B1 UPF1 UPF2 UPF3B UQCC5 UQCR10 UQCR11 UQCRC1 UQCRC2 UQCRH UQCRQ URGCP USF2 USP18 USP22 USP24 USP33 USP34 USP37 USP4 USP46 USP6NL USP9X UTP11 UTRN UVSSA VAPA VAPB VAV1 VBP1 VCF1 VDAC1 VDAC2 VEGFB VEZF1 VGLL4 VIM VMA21 VPS13B VPS13C VPS18 VPS26A VPS29 VPS37A VPS37B VPS8 WASL WBP11 WDFY3 WDR1 WDR37 WDR47 WDR76 WDR83OS WDR90 WDR91 WEE1 WIPF2 WNK1 WSB1 WSB2 WWP1 XAB2 XBP1 XPO1 XPO4 XPO6 XPOT XRCC1 XRN1 YAF2 YARS1 YBX1 YIF1B YIPF1 YKT6 YTHDC2 YTHDF2 YWHAB YWHAG YWHAQ YWHAZ ZBP1 ZBTB11 ZBTB16 ZBTB18 ZBTB20 ZBTB22 ZBTB4 ZBTB40 ZBTB43 ZBTB6 ZC2HC1A ZC3H12A ZC3H15 ZC3H18 ZC3H3 ZCCHC14 ZCCHC17 ZCCHC7 ZCCHC9 ZEB2 ZFAND2A ZFAND5 ZFC3H1 ZFHX3 ZFP36L1 ZFP62 ZFP90 ZFYVE19 ZFYVE27 ZFYVE9 ZHX1 ZHX3 ZMAT2 ZMAT3 ZMIZ1 ZMYM5 ZMYND15 ZMYND8 ZNF219 ZNF292 ZNFX1 ZNRF1 ZRANB3 ZSCAN26 ZSCAN29 ZSWIM4 ZSWIM6 ZW10 ZWILCH ZZZ3
